Source: Rummagene, which extracts columns of genes from supplementary tables. Genes are given as human symbols even where the study used another organism, and not in the table's order.

Genes (5): C5, C2, C4A, C3, C6
Column: pone.0102024.s002.xlsx-supplymentary_file_2-Cluster; pone.0102024.s001.xlsx-Sup_File_1-Cluster
Caption: identified in the current study were co-localized to the QTL intervals PMI10 and PMI11 (**Table S2**)  A list of co-localized DEGs in the QTL intervals for NPMI. (XLSX)  Click here for additional data file

Paper: PMC4090195
